Gene lists read by software from the paper's tables and supplementary files (Rummagene). Names were converted to human gene symbols, whatever the organism studied; row order is not kept.

Genes (9): SNAI2, MDM2, SOCS1, HMOX1, PTGS2, TIGAR, ATF3, IL6, TNFAIP3
Column: 12920_2025_2177_MOESM1_ESM.docx-1-Target_name

Paper: PMC12219257
